Gene lists read by software from the paper's tables and supplementary files (Rummagene). Names were converted to human gene symbols, whatever the organism studied; row order is not kept.

Genes (12): LARP1, RAP2B, FOXO3, PAFAH1B2, FOXP1, DAAM1, ADNP, PGBD1, ERO1A, WNT5A, TRA2A, PDK1
Column: EMBR-24-e56467-s006.pdf-14-Upregulation_with_FH_and_apoE4; EMBR-24-e56467-s002.pdf-6-Upregulation_with_FH_and_apoE4
Caption: PDF+  Click here for additional data file

Genes (211): PWWP2A, EEF1A1, IFI27, BICC1, MIMS1, GOLIM4, UBE2Z, OGA, MBTD1, SUMO2, SLC35F6, ARPC1B, STRN3, KHDRBS3, NUDT19, PER2, DNAJC3, G3BP1, CDKL1, BAHD1, ZDHHC2, TMEM33, PRPF3, DCLRE1C, SMAD7, RICTOR, TWSG1, CNOT9, SYNJ2BP, CLTC, FSCN1, CPNE8, RAP1GDS1, POGK, TEAD1, EPM2AIP1, UBE2J1, TMEM263, ITPRID2, TRIM44, ATP6V1C2, ETV6, KLF5, FAM234B, NCKAP1, CHP1, PKP4, THUMPD1, NKX3-1, SENP2, TRA2A, SERINC5, ETNK1, BRWD1, GLG1, C17orf58, PCF11, IRF2BP2, SLC12A2, ADAM19, TOP2B, XXYLT1, NUP107, NFIB, MTPAP, WSB2, IGFBP4, ZIC2, PAFAH1B2, UTRN, TBL1XR1, GPR171, COL27A1, PPP2R5E, THAP5, POLR1D, PTBP2, CAMK2D, PIP4K2A, CASP2, IPO8, AGO2, CLDN11, PRKAR1A, HSPA1A, C2orf69, CDC42SE2, TRAPPC8, WNK1, C6orf62, WDR44, MDM2, QKI, EIF4G3, CARMIL1, PLK4, SPRING1, DBNL, EPHA2, UBA6, RYK, SNAI2, PDS5B, AXL, OGT, PPP1CB, KHDRBS1, SLC35F2, TNPO1, ARK2N, ETF1, PICALM, SMARCA2, NUP50, PGGT1B, AKAP13, MIDEAS, TMEM209, SDC4, CRIM1, HSD17B4, HAUS5, UBLCP1, NPEPPS, TRIM59, EAF1, AEBP2, MARCHF3, FAM171B, TLK1, PTP4A2, PAN3, ZC3HAV1, MB21D2, GNAS, PDK1, RBM6, SP3, WDR11, MARCHF6, RBBP5, NEK7, AKAP1, EYA3, TFAP2C, SHISA2, RRM1, CS, TSPYL1, STK17B, NHSL1, GAN, PGAP1, TASOR, STK39, MT-ND4L, EFNA5, ARRDC3, FOXD1, SIAH2, SENP5, PPP6R3, SYT14, ARHGEF10, TMTC3, SGPL1, SLC15A4, FEM1A, PDZD8, PDGFC, ATP1B1, MARCKS, DOCK5, C2CD5, PLCE1, NEIL2, PRPS2, RDH11, HS3ST3A1, UBE2V2, RNF169, RIN2, LPIN3, RPS4X, POLR3E, SKIL, ITGB8, NUDT4, TBC1D24, AMOTL2, SLX4IP, BECN1, ADNP, GCNT4, SELENOW, CTTN, RAP2B, EIF2S3, ADAM17, ENAH, TGFB1I1, NINL, RNF11, PPM1A, TOB1, ZNF284, DYNLRB1, CAPZA1, DPM1, DLX1, SPC24
Column: EMBR-24-e56467-s007.xlsx-apoE3_FH_vs_apoE4_FH-Dataset_EV2_-_List_of_all_genes_showng_up-_or_downregulation_between_apoE3_FH_and_apoE4_FH_incubated_samples_in_Aβ_phagocytosis_assay
Caption: direct a controlled uptake and clearance of Aβ by microgial cells (Movies EV1 and **EV2**)  Dataset EV2  Click here for additional data file

Genes (17): SMC1A, CPSF4, FASN, SETD1A, CSE1L, E2F2, RGS12, ERC1, CYTH2, ATXN1L, MAP3K14, APP, MT-ND4L, RTN4, FEN1, FHL2, POM121C
Column: EMBR-24-e56467-s007.xlsx-apoE3_FH_vs_apoE2_FH-Dataset_EV2_-_List_of_all_genes_showng_up-_or_downregulation_between_apoE3_FH_and_apoE2_FH_incubated_samples_in_Aβ_phagocytosis_assay
Caption: direct a controlled uptake and clearance of Aβ by microgial cells (Movies EV1 and **EV2**)  Dataset EV2  Click here for additional data file

Genes (1933): TUBB4A, SLC25A3, SYT7, ACAT1, VPS33A, P4HB, PTPRD, MYEF2, HMOX2, PEPD, TXNRD1, STAM, PTPRF, TECPR1, KCTD16, NDRG4, ADH5, RARS1, ECHDC1, SCG3, UBE2N, ACTR1B, EPB41L1, ALCAM, PCMT1, PACSIN1, UQCRC1, SPTBN2, RAB23, PCYT2, VPS26B, EVL, ACTR2, UBE2M, SEPTIN4, RANGAP1, RIMBP2, ENO2, ARRB1, BAG6, NUDT2, VIM, KLC1, UBL4A, FARP1, ATG3, DNAJB4, MTURN, CCT7, ATXN10, CALCOCO1, RAP2A, PITHD1, SPTB, PRDX5, ACOT1, SFXN1, SYAP1, GOT1, VPS25, ASAP1, SCN2B, BLVRB, UBE2L3, CD47, SLC25A4, DDX5, APOA1, LGALS3, METAP2, DPP10, MOG, PSMD3, RDX, PALM, RPS6, TPM4, PLD3, GSTM1, ECI1, RAB11FIP5, TRAPPC2, GNAS, RPL10A, GPR158, DNM3, CAMSAP2, NECAB1, RPS4X, SARS1, HBG1, DPYSL4, CSTB, CRYM, PDE2A, PIP4K2A, RUVBL2, RABGGTA, SDHA, VAMP2, DNAJB11, HNRNPUL1, NCAN, LGALS3BP, TLN1, RUVBL1, HSPBP1, AASDHPPT, PRKAA2, GAD2, SNRNP200, DLG2, RAPGEF4, TRIM36, CTNNA2, STRN3, PLIN3, ARHGDIA, CRYZL1, PIK3R4, HOOK3, VCAN, CCT4, ENOPH1, TRA2B, SRSF1, MAP4, CLTA, DLG3, SCAMP3, BRAF, PFKL, RHOG, PPIA, LAMP2, PLS3, AKR1C1, VPS11, TMEM33, PFDN1, EIF6, AHNAK, TUBB4B, ATP5F1B, CYB5R3, GUCY1B1, PPME1, EHD3, INF2, CARMIL2, SRP68, GPHN, EIF3J, TOLLIP, GNAO1, DYNC1H1, FMN2, PSMD8, SPTBN4, TUBB3, CAVIN2, DTNA, APPL1, CDS2, C2CD2L, KIF1A, BASP1, PEX5L, PLCG1, AK4, OCIAD1, SLC1A4, TPR, ARHGEF9, ETFA, ISOC1, CAMKK2, HEBP2, SNCA, CSRP1, CBX1, RAB21, HADHB, ANK2, ATP6V1G2, NAE1, LRRC40, GRHPR, CTBP1, ERP44, GNB1, SCRN1, SELENBP1, CA4, S100B, MOCS2, PTPRZ1, SRP72, SEPTIN11, CLU, CDC37, CAMKK1, CRIP2, ATP6V1B2, PACSIN2, ITPKA, SLC2A3, CRYZ, GNAI2, GLRX, DCUN1D1, ADGRL3, VBP1, SDCBP, OMG, PPP2R5E, SYNGAP1, ADGRL1, SLC1A2, LMNA, DDT, STUB1, TIAM2, GPM6B, PTGES2, TIMM44, U2AF2, CCDC6, RPH3A, ASRGL1, SCG5, MAP7D1, MESD, PRKAR2B, CRYL1, ATP8A1, ADD3, CLASP2, ATP6V1D, MCCC2, PPIL3, MAGI2, RRAS, AP2M1, HPCA, ENDOD1, EIF2S3, GNG4, DYNLL2, ARPC1A, RPS18, ERP29, NECAB2, ALDOA, ATP2B4, ATP1A1, PLCD1, UFD1, PFKM, RAB7A, GABRB2, FARSB, TAGLN3, HINT2, TOM1L2, HYOU1, ECHS1, HUWE1, OPA1, SNAP91, GLRX3, DYNC1LI1, PNPO, APRT, SFPQ, GNG7, CHORDC1, BLVRA, PAFAH1B1, USO1, HINT1, EZR, NPLOC4, EEF1D, GCA, GANAB, CYB5B, CADPS2, FAM171A2, PHYHIP, CLTB, RAPGEF2, TAOK1, RAB3A, DNM1, HEBP1, SFXN3, NGEF, BKGD, SOD2, NIPSNAP2, VDAC2, NCEH1, VPS13C, PCYOX1, NSFL1C, SH3GLB2, PRKAG1, HGS, CKAP5, ARHGAP26, TLN2, PTGES3, PPP6C, UFL1, DYNLT3, ARF6, PRPSAP1, PSMA6, AK5, TUBA4A, ADRM1, EEA1, PSMB6, CPNE1, HRAS, FBXO2, ACADSB, SUCLG2, GSR, RAB35, STXBP1, CNP, NONO, SYN2, EIF5A, USP7, ESD, ACADS, NCAM2, COPS4, CARM1, RANBP1, GPX4, GPM6A, AHCYL2, PRKCB, TRA2A, TSN, ACSBG1, ABI1, SH3GL1, CAB39, PIK3R1, LLGL1, SEC14L2, GMFB, SLC12A5, TFG, CIRBP, SEPTIN3, RPL7, SMAP2, LASP1, PPT1, HDHD2, BCL2L13, FGB, GDI2, ERC2, NAMPT, ATP5PF, GDA, EMD, CAPG, PCLO, RABEP1, NDUFS1, NRGN, CACNB4, CAMK2D, GRIA2, ANXA11, PCCA, NDUFA2, HBA1, ROCK2, TSLIG3B, NCAM1, PDCD6, RCN1, RTN4, PPP1CC, NRXN3, DPYSL5, AP1G1, CAB39L, DLG4, UQCRC2, RIMS3, PPP2CB, DCXR, PSMB2, SH3GL3, SLC2A1, ATP6V1A, EIF3M, EPDR1, ACOT7, RPS21, RPLP0, ATP1B1, SF3B3, PNMA8B, TUBA8, PEA15, GNA13, SLC17A7, DCTN5, EIF4A2, ELAVL4, GNB2, LDHA, MAPK3, ELAVL1, DHX9, MBLAC2, CADM4, SLC12A2, PLXNB2, CD99L2, PLEC, MYH10, NTM, SOD1, PSMA4, NOVA1, PRXL2B, GUCY1A2, ANXA6, PRKCSH, COX5B, AHCYL1, SDHB, GRIPAP1, USP9X, LDHB, SV2B, CCT2, SUGT1, PIP5K1C, RNPEP, COPB1, ARL8B, KIAA0513, NUTF2, NEFM, PYGM, TRAPPC1, ALDOC, YWHAB, PLP1, HSD17B4, FABP5, PRXL2A, NME2, NME1, SULT4A1, PTPA, PDPK1, SEC22B, H2AX, OSBPL1A, PSMA5, MAT2A, SMS, TMX4, KCTD12, NECTIN1, MAG, UBXN1, NDUFS3, GPI, COPS5, FN3K, ATIC, WDR37, RAN, EIF4H, GJA1, DST, FMNL2, BRSK1, DECR1, CCT8, ATP2B3, ARL6IP5, STX1A, ATP1B2, RPSA, VPS45, MCCC1, NAGK, PCCB, AGAP3, KLC2, NDRG3, LRSAM1, PRKCG, NAPRT, MAPRE1, COX7A2, NCKIPSD, NLGN2, PFAS, TRIM28, TANC2, MDH2, H2AC20, HNRNPK, GNAI1, KBTBD11, ALDH7A1, NDUFA6, PRKAR1B, SGTA, C3, ITSN1, RABL6, ENO1, MAP6, PREPL, SYNE1, NDUFV2, NDRG1, CPNE4, OSBP, HNRNPA1, G6PD, RTN1, PRPS1, SUCLG1, BAG5, XPNPEP1, PSMB5, VAT1, SGIP1, ILF2, PITPNA, PAM, NAPA, PDE1B, CASK, BCAN, VPS13A, ANKFY1, HNRNPA3, GET3, CADM1, DGLUCY, LARS1, AHSA1, UBA3, PSIP1, PPP1R9A, ACO1, JPT1, SAR1A, BAIAP2, PGP, DIRAS2, FIBP, PLCXD3, APOD, C1QBP, GSN, SNX1, HMGCS1, LAMTOR5, TNPO1, ABAT, AMPH, DLD, RUFY3, RAB3C, PCBP1, SYNPO, DCTN1, UGGT1, UBR4, DHRS7, RBP1, AP2B1, NIF3L1, IDH3B, GSK3B, CAMK2G, TTLL12, HNRNPM, TBC1D24, CPE, RAB4A, PPP3CA, LIMCH1, PLCL1, GNG2, HMGB1, DMXL1, GAPVD1, POTEJ, RASAL1, LGI1, PAK2, LIN7A, DPP6, TXN, SEC24C, ETFB, SEC13, PGM2L1, RPS27A, SEC31A, MAP1A, ARPC4, ARFGEF3, VAT1L, GNA11, IARS2, HEPACAM, H4C1, DMWD, CA2, LAMP1, PRDX1, CSPG5, CORO1C, MPP1, NCS1, SLC25A12, CHCHD3, PLAA, IPO7, TUBA1A, MAPRE3, KIF3B, TACC1, UBA6, LMNB2, PRMT1, HSP90B1, KIF3A, PSMA7, LANCL2, PAK1, MTAP, HSPA5, CUL4A, ABLIM1, NCK2, ME1, MEAK7, KIF5B, NDUFA9, CNDP2, ICA1, PDIA3, NDRG2, USP46, WDR41, TNC, CLIP2, TNPO2, GAA, BTN3A3, GDI1, CNTN2, EPS15L1, TPM1, SHANK2, PGLS, IDH1, CNN3, PAFAH1B3, DUT, DCPH1, KIF21A, PLXNA4, ATP5F1C, NUMBL, MPP2, COPS2, ARHGEF7, ACYP1, UBQLN2, AIMP1, PSME1, KCNAB2, CORO2B, FHL1, UBE2K, TWF2, EIF1B, LCMT1, NUDCD2, PPIB, AKR7A2, RPS8, RAB10, MBP, NPEPPS, DCLK1, HSDL2, AMPD2, HSD17B12, NISCH, RAP1GDS1, CAPN2, LGI3, PSMD2, EPRS1, STMN1, CDC42EP4, SSB, APOL2, ME2, OSTF1, PLXNB1, TCP1, NAXD, USP14, MYL12B, PHGDH, AP1B1, MAPRE2, CORO1A, PSMD7, GRM2, GSTP1, SNTA1, NEDD4L, CFL1, CALU, PDXK, GMPS, KPNA3, PAIP1, ACIN1, ANKS1B, TIMM9, STXBP5, YWHAG, CRMP1, ATP2A2, RAB1A, MDH1, DNAJA2, MAP1S, NT5C2, HSD17B10, PSMA3, GLS, COPS8, WDFY1, ABI2, HPRT1, RAB3GAP2, SEPTIN6, XPO7, MOB4, PLCL2, GNL1, TSLIG3A, EPHA4, ESYT1, CTSD, ILF3, IMMT, CAPZB, GORASP2, ALDH5A1, RPA2, RHEB, ALAD, MADD, PTRHD1, DNAJC5, PLCB1, PPP1R21, RPS5, RAB6A, ARPC3, NMT1, PPP2R1A, MTOR, NEFH, STOM, GFAP, HNRNPH2, MAP2, AP3S1, RPS6KA2, DBN1, HSBP1, ACBD7, MARK2, EEF1B2, TRIM3, FABP7, DDX17, ARHGEF11, WDR44, IST1, NECAP1, VCL, TIPRL, SMARCC2, PPA2, TARDBP, COX5A, CDH13, PCYOX1L, CA1, EIF4G1, AGFG1, PRRT2, BPNT1, FKBP2, RBSN, PRPSAP2, ADAM11, UQCRFS1, PSMD12, ACLY, ARHGAP1, EIF5, CTNND2, CADM2, PFDN6, BIN1, A2M, PSMC2, SNX2, DMTN, TXNDC5, TPI1, TF, SNCG, KATNAL1, PRDX3, TMSB4X, ATP2B2, UBA1, TRIO, SEPTIN5, CZIB, ARL2, OGT, PRKAR1A, SLC4A4, EPB41L2, MTX2, PSPC1, PSMC3, ICAM5, NUDT14, CAP2, HAPLN4, QDPR, NAXE, MTMR1, SYT12, ALDH1L1, HSPA4, XRCC6, CELF2, DUSP3, RAD23B, PARK7, GPR37L1, NEDD8, GRK2, RASA1, HNRNPL, TUBB2B, PSMC5, HNRNPR, SLK, DOC2A, VPS51, YWHAH, CNPY2, SKP1, IPO5, WDR48, PPP1R1B, AHNAK2, CHGA, UBXN6, GET4, VPS52, VAC14, CNTNAP2, ATG7, HPCAL4, OGDHL, CADM3, ACADM, HARS1, RPL12, PPP2R2D, PHB2, STRN, DLGAP1, PTBP2, COPS6, FDPS, INPP5A, ARCN1, EHD1, GPS1, CFL2, KTN1, CKMT1A, DGKB, RAP1GAP2, SNX27, FBXL18, HK1, PDE1A, NTRK2, WDR7, DNAJC6, EEF1A1, ATP2B1, DDAH2, SORD, SEPTIN8, RPL5, ADD1, LANCL1, DARS1, CLSTN1, NFS1, PTGR1, TPRG1L, CUL2, ACTN4, SPARCL1, DNPH1, NDUFA5, LHPP, DIP2C, TPP2, VCP, SLC8A2, ARPP19, GABBR1, TARS1, AP3B2, SNX3, ISCU, ST13, PSMD10, DSTN, PSMC1, PHPT1, ATP9A, NUDT3, TKFC, CD9, CUL5, USP15, MATR3, BCAT1, RTCB, NUDT4, PFDN2, RPS10, HAGH, NPTN, HSPA1A, MAPT, ANXA3, BSG, NUDC, RANBP9, SYT2, CSDE1, HNRNPDL, SEPTIN7, TOM1, SV2A, MIF, SNX6, SCN2A, SNX30, VCPIP1, GMDS, UBE2V1, FABP3, TPD52L2, EIF4G3, ADSS2, HBB, MARCKS, LGALSL, STXBP3, PACS1, CLIP1, SCAI, NCALD, WDR47, MTPN, HBD, AP2A1, EFTUD2, ALDH9A1, HSPA8, TIMM8A, PPP5C, GRM3, PIP4K2C, DCTN4, EIF2S2, KARS1, ARMC1, DPYSL2, PICALM, OAT, TAGLN2, TMOD2, ATOX1, COPS3, DPP3, PURB, IMPA1, EIF4G2, PEBP1, CMAS, CAPNS1, SMAP1, SKIC8, UGP2, TRAPPC10, PFN2, EXOC2, SSBP1, GRB2, ACO2, MGLL, PRPF19, NAP1L4, HINT3, CAMK2B, PDAP1, EXOC3, GAS7, SERPINB9, RCN2, GIT1, PSMB1, ARF5, LY6H, PPP2R5D, ACSS1, CADPS, CTPS1, ANK1, COXFA4, ADAR, SSRP1, VAMP1, CYFIP2, LRP1, PRDX2, CD200, GCSH, STK39, PDE4D, SERPINB1, UBE2O, PLPBP, SACM1L, KIAA1217, ITPR1, NACA, GABRG2, KPNA6, PEX19, AFDN, CRBN, REEP5, STAT1, CAPZA2, WDR13, PRKACB, TUFM, HAPLN2, PYGB, ARHGAP35, FSD1, ZYX, EPN2, ELP1, TPPP3, FBXO41, ALDH2, EXOC1, LAMTOR3, MAT2B, PCP4, TNR, DDAH1, OTUB1, PGK1, ARL15, NDEL1, NANS, OLA1, ACTR3B, IGSF8, PRKACA, LIN7C, SNX4, LMO7, DTD1, PDHB, PTPN11, ADD2, GID8, GNPDA1, DYNC1I1, CYRIA, CS, EIF3E, FGG, EXOC7, STX1B, KHSRP, DYNLRB1, ANKMY2, SRR, STXBP5L, ACAT2, GNB5, DKK3, EIF3B, SLC4A10, ARFGAP1, LRRC47, AP1M1, GCLC, CCAR2, SERPINI1, RPS2, SLC1A3, PDCD5, GLO1, WASF3, CNRIP1, ARHGAP44, AIDA, NFASC, PIN1, WDR1, PDE6D, RAB11B, CEP170B, ALDH1B1, ERMN, TMT1A, AKR1B1, PCSK1N, DNAJA1, RELCH, CASTOR2, EPM2AIP1, NCDN, ANP32A, GSS, RGS7, CALM1, GNPDA2, COMMD3, DYNC1LI2, GLRX5, GPD1L, IVD, CRK, VDAC3, PPA1, HACL2, SCFD1, HPCAL1, DDX39B, PRKCA, ATPAF1, ROGDI, HSPA2, ERH, NARS1, PNP, GOT2, SRGAP3, SYN3, PA2G4, CACNA2D3, CCT6A, ETF1, RPLP1, RDH11, DNAJB1, TXNDC17, DDX1, CAMK2A, AQP4, GAPDH, GLUL, CALR, PPP1CB, HNRNPD, EML2, RIDA, PCDH1, TRIM2, NQO2, EXOC8, EMC2, WARS1, CRAT, FGF12, PPP1R12A, NPY, SND1, PPFIA2, MTFR1L, APMAP, AKAP12, HIBADH, CLIC4, VPS35, MTMR2, RPS12, VPS29, PI4KA, EPB41, VPS18, RAB2A, GDAP1L1, DIABLO, WASL, CDC42BPB, ACP1, PSMB4, ACAA2, SHC3, ABR, FARSA, RAP1GAP, SCARB2, SRSF7, FAHD2A, EPN1, CST3, TPPP, NDUFV1, PTPRS, PGRMC1, TSG101, PGM1, FERMT2, FKBP1A, FYN, AP2S1, CACYBP, PHACTR1, RTRAF, FLNA, OXR1, ERI3, DCTN2, ERO1A, DNAJB2, CLPB, AP3D1, AVL9, CMPK1, MYADM, LINGO1, EFHD2, FXYD6, SYNGR3, RAB22A, MACROH2A1, PDIA6, CAT, RAB5C, CDK5, HNRNPA0, PGM2, RBMX, CBR1, NRCAM, RHOB, SYP, IDH3A, HTT, SIRPA, PC, MT3, PTPN23, SH3BGRL2, GLUD1, PSMC4, KYAT3, USP5, LAMTOR2, CSNK2A1, PAK3, CAMK1, WASF1, CYRIB, ADAM10, SHTN1, SH3KBP1, SYN1, PHF24, MAP1B, ATP6V0A1, PAICS, CD59, CPLX2, HSPA12A, LZTFL1, NBEA, ADAP1, CAMK1D, SH3BGRL, OXSR1, CKM, AP2A2, LRRC57, YWHAQ, TAF15, TIMM13, MAP2K1, COPB2, CISD1, ME3, TPP1, DCAF7, ARFIP2, GNAQ, CTTN, COPS7A, PEF1, ANXA1, AKT3, SORBS1, BDH2, PITPNB, PSD3, ALDH1A1, ACTN2, RPL4, HNRNPU, KPNA4, TBCA, MYL6, DCTN3, MAP2K2, SBF1, CAST, DIP2B, BCKDHB, DLG1, MAPK1, PTK2, PIP4K2B, NEBL, PRUNE2, RTCA, RAB18, RAB14, ACTC1, STOML2, HSPA4L, H2BC12, PFDN5, HADH, LSAMP, FSCN1, AIFM1, GLOD4, NPM1, YARS1, CUTA, MAPK10, SPTAN1, PPP1R7, NAPB, OCRL, CAPZA1, GSTM2, SCG2, TMLHE, RAB5B, PGD, ISOC2, MROH1, NRBP2, FAF1, HSP90AB1, ALDH6A1, ADAM22, GSPT1, KCNA2, UBAP2L, ATP5PD, NIT2, F3, ABRACL, EEF1A2, PSMD11, RPS16, ATP6V1F, TBCC, EIF3A, EIF3CL, RPL27A, ARF3, PSMB3, MAP1LC3A, VAPA, RABGEF1, ENPP6, MARS1, TTC1, NRBP1, ATP6V1C1, GSTM3, CHP1, HNRNPH1, AARS1, SLC3A2, PPP3CB, NPTX1, NAPG, AP3M2, PKM, RNH1, DLAT, CUL3, OPTN, CTNND1, PTPRN, GNAZ, CC2D1A, FIS1, FLOT2, ATP6V1E1, VSNL1, PRKAR2A, ATP5F1A, CAND1, AAK1, ALB, VPS4A, CORO1B, STK38L, INPP4A, AIMP2, STK24, APP, DDX6, TNPO3, EIF2S1, TBC1D17, PRRT3, CAPRIN1, PSMD6, GSTO1, PADI2, TSFM, NRXN1, WBP2, PPP2R2A, HSPD1, FSD1L, ASS1, COTL1, ANXA5, RMDN1, CSNK2B, AK1, GART, BCAS3, CSNK2A2, EXOC6B, CHGB, IDH3G, PSME2, C11orf68, THY1, HPX, RPS7, TOMM70, PPM1H, PFN1, YWHAZ, CARS1, HSP90AA1, PDIA4, MINK1, EIF3L, ABLIM2, COPA, RASGRF2, NADK2, STIP1, CCT3, PHYHIPL, SYNGR1, COX6B1, XRCC5, RPL15, CTSB, OLFM1, EIPR1, MYH14, SNCB, HNRNPUL2, GNG3, SLC6A1, GSK3A, SYNJ1, GMPPB, SLC6A17, SCCPDH, NUCLEOLIN, CHL1, SNX12, NAP1L1, NEGR1, RACK1, PSMD5, NENF, RPL22, NDUFS6, AKR1A1, PSMD14, BRK1, PDCD6IP, TKT, SHANK3, PPP3R1, AHCY, PPM1A, CHMP6, SH3BGRL3, NCKAP1, MTX3, MSN, NUDCD3, NDUFA10, EEF1G, TTC7B, MRAS, PPP1R9B, CNTNAP1, PSMD1, CCNY, OGA, ATG4B, EIF3F, RPL6, MGST3, GAMT, RAB5A, IARS1, CPNE3, MARCKSL1, RAC1, APOC3, EIF2AK2, TWF1, VGF, PDXP, CLVS2, DBI, S100A1, ECH1, TP53BP1, CTNNB1, HYCC2, TSC22D1, UBA5, CALB2, HAPLN1, SIRT2, ELOC, CAMK4, MMAB, NIT1, SNX17, AUH, RAB3GAP1, NCOA7, FLOT1, AKAP5, ANK3, MLF2, RBM39, TUBA1B, SH3GLB1, PPID, HOMER1, EEF2, TPT1, ARL3, UCHL1, SRM, APOE, CYFIP1, XPO1, G3BP2, PSAT1, ACSS2, PTPRA, PRNP, SGTB, ACSL6, GLTP, ACTB, SNX5, STX12, ACOT13, MAP2K4, FASN, DNM1L, NIPSNAP1, GPC1, LSM2, MYH9, AK3, ACTR10, STRAP, API5, CHMP5, RPL18, LONP1, FAH, RPLP2, CSN1S1, PFKFB2, ATP1A2, TUBB, CALB1, FN3KRP, CHMP4B, KIF2A, ATP5MF, NRAS, PSMA2, ESYT2, SRI, COPE, SPART, SNRPD3, TRAP1, CAMKV, FGA, GABARAPL2, RTN3, FAF2, ACSL3, PABPC1, COASY, LOC102724023, GGCT, SYT1, VDAC1, SRC, VTA1, GARS1, RPS3, VPS26A, WNK2, CLINT1, NDUFS8, DHRS11, FKBP8, ATL1, THOP1, RPS17, TMOD1, RAB6B, IQSEC1, MAP1LC3B2, IDI1, ATP5F1D, SH3GL2, YKT6, TBCB, DLST, RHOA, NUDT21, SERPINB6, SLC8A1, L1CAM, WDR17, UBE2D3, CANX, TXNL1, MAOB, COQ9, RPS24, SPTBN1, AGRN, PTK2B, MACF1, TPD52, RYR2, SCOC, FKBP4, PRCP, YWHAE, TJP1, CDV3, ACAA1, VAPB, RPL9, HDGFL3, H2BC11, NDUFS2, NHERF1, COA6, PDHA1, TBCD, MCTS1, ITGAV, CAPN1, RAB4B, MTHFD1, NEFL, CACNA2D1, OXCT1, ALDH4A1, RABGAP1, PRDX6, SCAMP1, HSPH1, DCLK2, OGDH, STX7, UCHL3, DMXL2, GFUS, PRKRA, TCP11L1, REEP2, STK32C, RAB1B, UNC13A, CD81, MAPK8IP3, IGSF21, TALDO1, C12orf57, WIPI2, PPM1F, HNRNPA2B1, KIF5C, ATP5PO, CDH2, PPFIA3, BCLAF1, ATCAY, CRYAB, CYCS, PURA, CRKL, HSPA9, MPI, ARFGEF2, EPB41L3, DNAJA3, MTCL3, LAP3, DYNLL1, HP, IDH2, AP1S1, FH, LGALS1, CPNE5, SRCIN1, INA, SLC30A3, PREP, FAHD1, ASTN1, CKB, ARPC2, MVP, HNRNPC, ACTN1, PAFAH1B2, PANK4, PSMD13, PRKCE, CASKIN1, ASAH1, PCBP2, PTGDS, SVIP, HNRNPH3, ACAD8, NDUFAB1, CCT5, S100A13, SUB1, RPL3, GDAP1, RPL30, AGL, MFN2, RGS6, PSMA1, CIT, GAP43, CDC42, PPM1E, TUBB2A, TPM3, MBOAT7, VARS1, NDUFS7, ARPC5L, COMT, PRKDC, PHB1, KRT1, ACTR3, ATP6V1H, ANXA7, COPG1, RPS11, SEC23A, UPF1, LTA4H, GBA2, FBXL16, H1-4, ACADVL, ATP1A3, ACYP2, KPNB1, RPA3, CSE1L, ELAVL2, PHAF1, CNTN1, RBBP4, C4A, C2CD5, ACTR1A, RAB27B, DNAJA4, SNAP25, PPP2R5B, GATD1, PSMC6, PGAM1, ARHGEF2, BSN, SEPTIN2, ADAM23, PLXNA1, MYO18A, APEH, CAP1, HSPE1, NUDT5, KYAT1, ANXA2, AIP, PRMT5, DYNC1I2, PSMD4, DBNL, SUCLA2, FUS, VPS50, VPS16, NSF, CUL1, GNB4, CPLX1, WDR26, DDB1, GATM, HIBCH, HSPB1, DPYSL3, BDH1, SYNCRIP, OPCML, CAPN5, SORT1, SET, ABHD10, PFKP, ARF4, HADHA, NUCB1, RALA, PSAP, ELOB, ATP6V0D1, PFDN4, CLTC, INPP1, CPNE6, GPD2, SEPTIN9, KATNB1, EXOC4, RAP2B, RPL18A, DDX3X, GUK1, MYO5A
Column: EMBR-24-e56467-s012.xlsx-biopsy_in_vivo_MS_data-Dataset_EV3_List_of_all_proteins_showing_up-_or_downregulation_between_apoE43_44_and_apoE33_22_genotyped_biopsy_samples_Related_to_Fig_6A; EMBR-24-e56467-s012.xlsx-biopsy_in_vivo_MS_data-Unnamed_3
Caption: apoE43 and non‐carriers (apoE33 or apoE23) were subjected to mass spectrometry (Fig 6, Dataset **EV3**)  Dataset EV3  Click here for additional data file

Paper: PMC10328077
